Paper: PMC6095865
Source: Rummagene, which extracts columns of genes from supplementary tables. Genes are given as human symbols even where the study used another organism, and not in the table's order.

Column: 41398_2018_216_MOESM8_ESM.xlsx-Table_S1-Table_S1_Expression_of_dopmaine_receptors_and_transporter_in_LCLs
Caption: sets relevant to SZ pathogenesis based on public databases and literature searches as we described3**8**  Supplementary Tables
Genes (5): DRD1, DRD2, DRD3, DRD4, DRD5

Column: 41398_2018_216_MOESM8_ESM.xlsx-Table_S3-Unnamed_1
Caption: sets relevant to SZ pathogenesis based on public databases and literature searches as we described3**8**  Supplementary Tables
Genes (126): ABCB6, ABHD4, ACER2, ADK, ALDOC, ALOX5AP, AMBP, ANXA1, ARHGAP15, ATF3, BBC3, BLVRB, BNIP3, BNIP3L, CCR1, CD274, CD86, CDKN1A, CEACAM1, CHAC1, CLU, CMBL, CTH, CTSD, CXCL8, DDB2, DDR1, DEPP1, DNAJB4, DOCK2, DUSP5, EDA2R, EPHX1, EPS8L2, EXOC4, F2R, FARS2, FDXR, FOSL1, FTH1, FTL, GABARAPL1, GADD45A, GAL3ST4, GCLC, GCLM, GDF15, GMDS, GNA15, GPHN, GPRC5C, H1-2, H2BC12, H2BC12L, HES2, HMOX1, IL10RA, INKA2, KLHL29, LGMN, LIF, LRBA, MAP1A, MDM2, ME1, MFGE8, MPZ, MSC, MT1E, MXI1, MYBPC2, NIBAN3, NINJ1, NOL3, NQO1, NQO2, OSGIN1, PANX2, PFKFB4, PHLDA3, PIR, PLAAT4, PLK2, PLXNB2, PPM1D, PRKCB, RABGAP1L, RNF19B, RRAD, SACK1H, SCFD2, SCIMP, SERPINE1, SESN1, SESN2, SLC16A3, SLC26A11, SLC48A1, SLC7A11, SLCO2B1, SMYD3, SND1, SNX29, SPATA13, SPATA18, SPP1, SQSTM1, SRXN1, STC2, TBC1D5, TCN2, TFE3, TMEM255A, TNFRSF10D, TNFSF9, TNIK, TOB1, TP53I3, TSC22D3, TXN, UCHL1, VEGFA, VPS13B, VWCE, WWOX, ZNF385A

Column: 41398_2018_216_MOESM8_ESM.xlsx-Table_S7-Unnamed_1
Caption: sets relevant to SZ pathogenesis based on public databases and literature searches as we described3**8**  Supplementary Tables
Genes (31): ARL3, ARVCF, ATF6B, ATG13, ATP2A2, CCHCR1, CNNM2, COQ10B, CREB3L1, DGCR8, DNAJC19, DPYD, EP300, FLOT1, FURIN, H4C8, HLA-B, HLA-E, HSPE1, MAPK3, MRPL40, NEU1, NRM, OR2B6, SCARF2, SEC11A, SNX19, SPN, TAOK2, VRK2, YPEL3

Column: 41398_2018_216_MOESM8_ESM.xlsx-Table_S8-Unnamed_2
Caption: sets relevant to SZ pathogenesis based on public databases and literature searches as we described3**8**  Supplementary Tables
Genes (647): A2M, AAR2, AASS, ABCA1, ABCB10, ABCG2, ABHD12, ABHD2, ACAT1, ACOT4, ACTMAP, ADAM20, ADAMTS15, ADD3, ADO, AKAP12, AKR1C1, ALDH6A1, ALDH7A1, ALMS1, AMD1, ANK1, ANKRD13A, ANKUB1, AOAH, APLP2, APOA1, APOL3, AQP1, AQP4, ARF6, ARHGAP20, ARHGAP8, ARPP19, ASXL2, ATG5, ATP11A, ATP2B3, ATP5MC2, ATP5MC3, ATP5MG, ATP6V0D2, AURKC, AZU1, B3GNT7, BAG1, BAG2, BAG6, BANP, BBS4, BBX, BCAN, BCAR1, BCL7A, BECN1, BICRA, BID, BLNK, BLVRA, BMP7, BPIFB2, BRS3, BRWD1, BTC, C1QTNF4, C4BPA, C9orf72, CADM1, CALD1, CAPS2, CARM1, CARS1, CASK, CASP5, CBX2, CCL2, CCN4, CCNL2, CCNT1, CCR10, CD44, CD47, CD99, CDC40, CDH5, CELF2, CEMIP2, CEP44, CERK, CERS3, CFLAR, CFTR, CHAMP1, CHI3L1, CHI3L2, CHST14, CLC, CLCN4, CLDN12, CLMN, CLTCL1, CMA1, CNIH4, CNN2, CNN3, COG3, COL12A1, COL27A1, CPA1, CPA6, CPEB4, CPNE3, CPNE8, CPT1A, CREBL2, CRH, CRYGB, CSF2RA, CX3CR1, CXCL12, CYLC2, CYP11B1, CYP2S1, CYSLTR1, DCAF12, DCLRE1C, DDR1, DDX11, DENND11, DEPDC1, DHTKD1, DNAAF2, DNAAF9, DNAJA1, DNAJB4, DNASE2, DOK5, DPP3, DPYSL5, DR1, DRAXIN, DUS4L, DUSP6, DVL3, EED, EGR4, EHMT1, EIF2B3, EIF5, ELK1, ELL2, ENSA, ENTREP3, EPB41L5, EPHB4, ESF1, ESR1, ESR2, ETF1, EXOSC4, EZR, FABP2, FABP5, FAM153A, FAM219B, FANCD2, FAS, FAXC, FBLN1, FBN3, FBXO10, FBXO25, FBXO32, FBXO9, FCF1, FCN2, FCRL4, FERMT2, FGD3, FHL5, FILIP1, FITM2, FLOT1, FMN1, FMNL2, FMNL3, FNBP1, FNDC3B, FOXP1, FPGT, FRMD4B, FRZB, FYCO1, FYN, G6PC2, GABBR1, GAGE4, GAL3ST4, GALNT14, GALNT6, GALNT8, GAN, GARIN1B, GAS7, GATA2, GATAD1, GEMIN5, GGA3, GGT1, GIGYF2, GLG1, GLUL, GMPR2, GNAT1, GNB1L, GNG13, GNL2, GPD2, GPHN, GPR15LG, GPR68, GPRC5D, GRHL1, GRID1, GRID2, GRPEL2, GSTA1, GSTT2, GTSE1, GUCY1B1, GZF1, H2AC11, H2AC17, H2AJ, H2BC11, H4C8, HAGHL, HAUS5, HBG2, HCCS, HIF3A, HINT1, HIVEP3, HLA-DRB3, HNRNPL, HOOK1, HOXB9, HS3ST5, HSD11B1, HSD17B3, HSF4, HSPA8, HTR3B, IDH1, IDH3A, IDH3B, IDI1, IFITM1, IFITM2, IFITM3, IFNA13, IFNLR1, IL13RA1, IL18R1, IL22RA2, IL6ST, ILF2, INHA, IPO5, IRAK1, IRS2, ITGA6, ITGA7, ITM2A, ITPR2, JAG1, JCAD, JKAMP, KAT6B, KBTBD4, KCMF1, KCNA2, KCNE2, KCNG4, KCNH8, KCNIP3, KCNJ14, KCNJ8, KCNK1, KCNK17, KCNK2, KCNK9, KCNQ3, KCNS3, KDM4B, KDM5D, KIF9, KLF10, KLF7, KMO, KMT2A, KMT5B, KPNB1, KRT73, LAPTM4B, LBH, LDHA, LDHB, LGI4, LGR5, LHX3, LIMK1, LIPI, LMNA, LNPK, LPAR3, LPL, LRRC8C, LRRFIP1, LRRN4, LY6G5C, LYPLAL1, LYZ, MAGEA1, MAN1C1, MANBAL, MAP1LC3C, MAP2K4, MBOAT1, MCCC2, MCU, MED13, MED13L, MED7, METAP1, METTL13, MID1, MIOX, MKKS, MMS19, MOB4, MOBP, MORC4, MOSPD2, MPL, MRPL35, MRPL44, MRPL51, MRPS15, MRPS22, MSH3, MSI2, MST1, MTCH2, MTO1, MUC16, MUC2, MYC, MYO15B, MYO1B, MYO3B, MYO9B, MYOD1, MYT1, N4BP2L2, NACC2, NANP, NBPF10, NCOA3, NDST3, NDST4, NDUFAB1, NDUFAF7, NDUFB2, NFIA, NFYC, NIPA2, NIPSNAP3A, NKTR, NMBR, NMNAT1, NMUR1, NOB1, NOD2, NOP14, NOS1AP, NOTCH2, NPAS3, NPHP1, NUB1, NUDT13, NUDT7, NXF2, NXPH2, ODR4, OLFML3, ONECUT2, OR10H1, OR1Q1, OR2L2, OR5H1, OTUB2, OXTR, P2RX2, P2RY14, PAFAH2, PAM, PAN3, PAPSS2, PARD3, PCDH12, PCDH18, PCDHA9, PCDHB14, PCDHB16, PCDHB4, PDGFA, PDK4, PDLIM5, PELO, PGBD1, PGK1, PHC1, PHLDA3, PITPNB, PLAT, PLCE1, PLCXD3, PLEKHA1, PLGLB1, PLPP3, PLSCR3, PMEPA1, PNMA3, PODXL2, POLD1, POLE4, POLR3K, POU2F1, PPFIA1, PPIG, PPP2R2C, PPP4R2, PPP6C, PRKAR1A, PROK1, PROK2, PRPF40A, PRRC2C, PSG9, PSMA2, PSMB10, PSMB6, PSME3, PTBP1, PTGER2, PTP4A2, PTPN2, PTPN7, PTTG1IP, PYGO2, RAB2B, RAB31, RAB34, RAB43, RAB4A, RABL6, RALB, RAP1GDS1, RAPGEF6, RASA4, RASSF4, RBBP9, RBFOX1, RBM25, RCHY1, RETREG2, RFTN1, RHBDD2, RHCE, RHOBTB3, RHOV, RNF14, RNF152, RNF5, RO60, RORA, RPA3, RPRM, RPS6KA3, RPS6KA5, RRBP1, RSPH6A, RTF2, SAMD3, SAMD5, SAMM50, SARDH, SCAF11, SCARF1, SCD5, SCG2, SCO1, SDF4, SDHB, SEC14L1, SELE, SELPLG, SEMA6A, SERF1A, SERPINA3, SERPINA5, SERPINB3, SERPING1, SF3B1, SFXN5, SGK3, SHROOM1, SIRPB2, SKP1, SLC15A2, SLC15A4, SLC1A2, SLC22A5, SLC22A7, SLC25A20, SLC25A29, SLC25A37, SLC26A11, SLC27A4, SLC28A2, SLC30A5, SLC34A2, SLC35D2, SLC35G5, SLC39A4, SLC39A7, SLC43A1, SLC66A3, SLC7A1, SLX4, SNRNP25, SNX22, SNX3, SOX2, SOX21, SP110, SPAG6, SPATA13, SPTLC2, SRRM2, SRSF11, SRSF6, SSPN, ST6GAL1, ST8SIA1, ST8SIA3, STAG2, STARD4, STARD8, STC1, STS, STXBP6, SYT11, TAF13, TAF7L, TAS2R40, TAS2R9, TAX1BP3, TBL1X, TCF4, TCF7L2, TFCP2L1, TFDP2, THBS2, THEM4, TIMM17A, TIMM23, TMED2, TMEM234, TMEM38B, TMEM63A, TMEM63B, TMIE, TNFRSF25, TNFRSF6B, TNFSF13, TNNT2, TNPO1, TOLLIP, TPI1, TRAF3, TRIM14, TRPM7, TTC8, TTLL3, TUT7, TWIST2, TXNDC17, TXNDC9, TXNIP, UBE2B, UBE2N, UBE2S, UFL1, UQCRB, USH2A, USP34, USP36, USPL1, UTP4, VCAN, VSIG2, VWF, WDR18, WDR77, WEE1, WFDC9, WNK1, WSB1, YAP1, YPEL1, ZBP1, ZBTB16, ZBTB43, ZBTB44, ZDHHC4, ZDHHC5, ZMYM5, ZMYND15, ZNF12, ZNF148, ZNF354B, ZNF37A, ZNF382, ZNF408, ZNF430, ZNF44, ZNF442, ZNF506, ZNF514, ZNF551, ZNF566, ZNF573, ZNF655, ZRSR2, ZSWIM5
